Paper: PMC3961179 (part 2 of 3)
Source: Rummagene, which extracts columns of genes from supplementary tables. Genes are given as human symbols even where the study used another organism, and not in the table's order.

Column: pcbi.1003517.s010.xlsx-ST4F_DBS_SI-Unnamed_2
Genes (1038): PCNP TBCD JAG1 TCERG1 APBB3 ZBTB41 RRBP1 CAST RPH3AL GNL3 TPX2 SAMD4B ATN1 FAHD2B RRP9 DCLRE1C NUDT14 LTBP2 OPLAH MUS81 SEC14L5 PRPF40B GALNT2 SEZ6L CLIP2 REEP4 PSD3 DGKA HGD ZNF684 CCHCR1 LGR6 ZMYND10 CEP89 MED12 COL5A3 DOT1L FERRY3 CTSF NOAZFP IRF6 GANC DCTPP1 PASK PDE1B PHLPP1 PRICKLE3 ROMO1 RNF212 DYNC2LI1 SLC39A8 IDS LLGL2 CTBP2 PIK3C2A HDAC6 DNAAF10 TG SELENOI WASF3 SP100 PLEKHG2 FANCC CLASP1 CEBPZ ZC3H7B CDK5 RTTN HECTD1 AHCYL2 TIMELESS PES1 STAMBP PC CHD7 MTBP TMCO1 TMEM254 NF2 EGFL7 MSRB3 SPATS2L COPS7A FCMR KALRN MAP4K5 YBEY CXCR2 QRICH2 AUTS2 DUS1L POLE POLR3A LLPH DPP8 DNAAF11 NSMAF TMOD2 MCTS1 MLLT10 CTNNAL1 STIL MTCL2 ITGAV CA8 SNED1 IFT88 TTC3 PPP2R5B MRE11 KCTD10 PLEKHA1 ZNF354C RPL27A RBBP8 SCN3A CCDC138 HLA-DQB2 DGKH MTHFSD ADAM23 TAF6 TMTC1 TMEM116 TSHZ3 NCAPD3 OSBPL7 C1QA UACA CNKSR2 PAK4 ARHGAP32 ORC1 KDM1A DRAM1 RFC5 INTS11 RNF4 BCR PARP10 STK36 IL7 IL4I1 DLGAP5 OGFOD1 UBTD2 OLA1 SAMD3 BCL2L12 NOPCHAP1 TRIM9 ELP5 PLXNA1 FHOD1 TRPM2 ATG14 AFAP1 ATP13A3 ZNF121 ATF2 MATR3 BACH2 SEPSECS CCDC81 NEDD9 NOL12 EIF2AK3 PNRC2 ADGRG5 TRPV1 TANGO2 PARP1 SLC25A16 SIPA1L3 MEIS1 PDE4DIP TBC1D16 SZT2 TOE1 RFX7 SLC25A26 ITGA1 EXTL3 EEIG1 CFAP70 ZBTB44 UTRN CAPN1 RELL1 PPIG FYTTD1 LRRCC1 WARS2 SGK3 USP47 SLC35H1 MYO19 POLR3B TOMM34 INPP5F ATAD5 CETP ITPR3 STAT4 WDR37 AOC2 EFCAB11 DENND5B IL16 SPHK2 AAAS CCDC50 RHBDD1 ZNF563 TSEN54 NUP160 ZCCHC7 STAG1 SCLT1 PID1 FARP2 TSNARE1 ABCB4 PARD6A IPO4 ZFYVE26 AHI1 TPCN1 COMMD7 SYNE2 MAP2K5 GRAMD1B USP9Y KHSRP MYO7B LAPTM4B SHCBP1 CFAP44 NRP2 KRTCAP3 LARP1B PISD VEGFB HIBCH TBC1D32 SNX24 NBEA BUB1 TJP2 CD47 SH3TC2 NFE2 TLR3 CEP128 MORN1 EVC STK11IP ITGA6 PNKP SPNS3 TIPIN RELA ADAM22 ZNF568 PTGS1 VWA8 PPP2R1B GSTZ1 MAPK11 MEST ATP13A2 TFDP2 FNIP1 CDCA7L PLCB1 MCM8 ITLN1 EHMT2 SIL1 RBBP9 GOLIM4 AKAP9 SLC26A11 FOCAD DGKE CD99L2 TSEN2 WDR25 SFXN4 RALGAPA2 ZNF362 POM121C DYNC2I2 EXTL2 ARPC4 TTBK2 PHACTR4 ACAD10 PIDD1 DHX40 MYOM1 WDR7 L3MBTL3 ACSL5 RBKS ZNF585A ZNF250 FGGY MYL4 SLC38A6 LMNB2 KLHL2 NEK1 ZNF107 CTNNA1 SH2D4B CPSF6 SOX13 USP53 TNS3 FAM91A1 DYM GCN1 SLC9B2 POLD1 TEC LANCL2 DERL3 TRIP11 ATP6AP1 RPLP0 ATP8B4 SIGLEC8 DNAJC13 RGS12 ARMC10 BTBD9 KAZN MINDY3 EIF4ENIF1 SLC30A9 STRIP2 OAS3 SMPD4 SEPTIN9 ARG1 ACCS AKAP6 PNPLA8 GPN1 ARHGAP42 L3MBTL2 YAF2 NEB TNIK KIAA0319 ITGA9 CAPN10 BIN1 SLC25A13 DHX37 ACD RUSF1 NCAPH2 FGR AFF2 TSPOAP1 PDE8A NOC2L PHF6 PM20D2 BMP1 BLTP3B REPIN1 EEA1 CAD UBE2D3 TCP1 GATA1 PRXL2C PLCH1 PLEKHG1 GCOM1 DYRK1B PPIP5K2 NUBPL CALCRL PLK1 SKIC2 RPL31 MAP3K6 C5 LAMC1 BRPF1 MELK DPY19L3 CCDC141 TMEM87A MEF2D AP1AR MICAL2 KIF16B ZNF460 DNAAF9 PUS10 FKTN SMG1 TKTL1 TBC1D19 ERC1 PTPRS RASGRP3 MAP3K10 NBEAL1 PLD2 PRMT7 GLIS3 PRDM5 TTC1 KIAA0753 ZNF175 ITGB5 ESYT1 SATB2 ZFP28 TAF4 TMEM38A DNAH10 SEC14L1 DMXL1 NFATC1 EPB41L4A PRUNE2 EXOSC7 ATP2C2 ERAP1 BBOF1 ADAM12 KCNQ5 DNMT1 USP13 SLC25A24 MAPDA SLC4A4 WDFY4 MGLL POP7 SANBR BMERB1 RALGAPB ZSCAN18 DDX1 FAM120C CHD8 KMT2C EGF NFS1 CLK3 TSGA10 SLC25A42 ANKS1A CD226 SLC10A7 FOXP1 USE1 MIS18A UBE2V1 PARD3 ADAM9 CENPN CARNMT1 CSPP1 PITRM1 PAPSS2 FBF1 ADAMTS1 SUPT6H ZNF491 CCDC180 PHF2 DZIP3 SUPT3H SCCPDH ZNF699 DEPDC1B ARNT AXIN2 MTMR2 CARMIL1 QPCTL UAP1L1 UBAP2 BLNK KCNMB3 ANKRD16 BRCA1 ADAM28 HNRNPA1L2 LIG3 PATJ MANEAL R3HDM1 AP2A2 CHKA SMG6 GTF3C3 FLT4 SIRT2 LMAN2L DUS3L TDRKH OSBPL1A P2RY2 VIL1 DCTN1 SIK2 RGS9 AASDH DNMBP CARM1 MEI1 TMF1 COL4A4 MKI67 SPINDOC SLC2A13 SLC38A10 PARK7 EPHA2 MROH8 COQ10A MIPEP USP24 CC2D1A PAN2 DOCK9 SLC12A2 WDR33 RBM19 AGAP1 CCDC13 SOCS7 LIG1 RBMX SYNGAP1 NUP214 VWF GPSM2 DDX11 TPM3 NCKIPSD ZNF143 DNAAF4 CPAP ZNF263 COL4A3 CFAP119 PDAP1 CHCHD10 TLE3 COL6A2 UBR1 SDHA IPO9 NFE2L3 IFT38 ZNF532 TYW1 TBC1D5 PI4K2B FAR2 METTL25 EPG5 NUP37 MAP7D3 LRCH1 SIPA1L2 RRM1 CACNA1E CAPS BRCA2 NONO MED4 SPNS2 ENTPD5 BUD13 MCTP1 DTNB C1R UBE4B FMNL2 SLC4A8 ARHGEF19 RNF217 ANKRD6 GTF2H1 ZSWIM5 B4GALT4 AGO2 CDC42 NACA ZNF589 INTS1 RORA PDE4B HMOX2 DBF4 DACH1 ALDH16A1 PRDM15 XPOT PROSER3 DCHS1 KMT2E IARS2 ENTR1 KIF11 ATAD2 STRN3 MCM4 VKORC1L1 ATP9B SLC18A2 MAP7 PCYT1B SCARB1 AGER AP1S2 PKHD1L1 NCAPH WDR77 HAL SYNRG SCRIB MCRS1 ARHGAP11A VARS1 GON4L CEP290 WDR97 ZFAND3 NPHP3 FANCA SCML1 LRBA MAP4 GRHL1 BBC3 BBS9 SUPT20H RAMAC TSPAN13 NPHP4 FMO4 MTOR KCNJ15 PKP4 CCDC171 MIA2 GPR155 RNF17 FOXK1 DYNC2I1 ANKRD52 LMLN FYCO1 ANKDD1A NME8 BBS4 ACYP1 HPCAL1 LITAF TBCK TMEM216 UBR4 WWP2 CLHC1 LRP6 RNF170 GPS1 ASNS ERMN ZNF804A MRPL2 NFYC INTS3 RIPOR1 PFAS TRPT1 TFR2 IRAK2 CCDC15 MSL3 ARAP3 NIBAN3 GTF2I LRRK1 BBS7 RFNG MYBBP1A AFAP1L2 RTN3 FHDC1 TLK2 MINDY1 ABCC4 ABCC6 TNS1 PYROXD2 DOCK7 VPS13C RGS3 NAA16 BNIPL RNF111 HIP1R ENPP2 CDH23 ANO9 KHDRBS2 ANKAR CLMN PPP1R21 B3GALNT2 HDAC10 USP19 CEP152 SLC33A2 CENATAC SYNE1 LAMP3 TCEA3 WHAMM CLCN6 FOXP4 MDN1 TCF4 ANXA4 CEP250 ABCB1 RBM22 NSD2 SYCP2 FUT8 MERTK AKT1 GNAS RPS20 CLSPN ANXA7 CYB561 PHF7 ANK1 ANKRD26 IGSF9B SLC6A8 RPSA VWA5A PTPRO TLN2 EBF1 SFXN1 DCP2 CDK16 IQGAP1 UBXN2A SLC17A9 RBL1 ATXN2L FBN2 THADA GADD45G DNAJA3 EPHB6 PAXIP1 PXN NAPEPLD EML3 ELMO3 SPIB DYNC2H1 NUGGC CAPN7 TIMM21 UBE2G2 EIF5 PLXNA4 MCUR1 PLB1 CHD4 RTEL1 HECW2 IQSEC2 SIRT5 EMSY SIAE SLC25A3 FNTB AP3D1 CLCN3 ADCY6 NRG1 NOM1 SASH1 LRRC37B NCOA7 ARHGAP24 CEP135 AFG3L2 ITSN1 CCSER2 CAMSAP2 GLIS2 NXF1 DNAH1 MBD2 C1QTNF3 DCPS WASHC2C MKLN1 TNFSF10 PLS1 NCK2 HECTD4 TTC28 CD40 CAB39L PRPF3 ADAMTS10 TNFRSF9 ZNF397 CTU2 C2CD3 CD7 MEF2C CTDNEP1 CLEC4C SRP72 GPR137 UBAC2 PRELID2 RBM44 ABCA13 KRABD3 CWC22 DHRS9 OFD1 RPTOR NRCAM DRAXIN FAM117A COL19A1 DTWD2 PPP1R7 TMEM18 ABCD1 PAIP2 ZNG1A CYB5R1 ITGB4 TUT7 ZFHX3 TNRC6C TSPAN6 MRPS35 PER1 USP10 TTC33 FSD1L MRPL37 CDK11A BORA LRRIQ3 CLOCK PHACTR2 PTPRF ULK2 NEO1 LMBR1 HSF4 ZNF222 SFXN5 MTG1 EYA3 SFMBT1 SLC13A3 ZNF17 OBSCN CAMSAP1 LILRA3 TRIM10 SLC11A2 UNC119B HSPA9 ZNF366 POLN CLK2 AACS IMPG2 NOP56 SND1 PKD2 KRIT1 NAB1 RNF31 AASS HIKESHI CCDC17 NUCLEOLIN BTLA TNRC6B NOP58 TCTN1 DEAF1 TMEM70 PPRC1 TMEM14A TMEM62 EML5 DMXL2 CMTM3 RCAN3 SMAP1 RANBP9 ZNF35 CUBN DHCR24 TTN RPL21 BANK1 HHAT NRP1 ENO3 DST PTK2 AVIL MCCC2 HEATR1 SLC37A2 NIPAL3 KCTD18 OCIAD1 NRROS RCC2 LDHD VAV3 ZC3H18 UTP20 DPY19L4 ZNF543 CPM ARHGEF11 C1orf159 WIPI2 AP4S1 NID1 PIP5K1A ICAM1 MAD2L2 FHL1 TRIT1 NSL1 SLC39A13 ERCC2 KLF1 METTL2B COX11 TRPM4 RPAP1 SLC26A8 ADAP1 ATRIP VCAM1 CHRNA10 LIMS1 RCC1L PTPRA KNTC1 SPATA7 IFT172 IPPK ZNF680 SIGLEC1 MIS18BP1 NEURL4 WEE1 NLRC3 CRHBP MTA1 HOOK1 NFIC DAPK3 ZNF285 TRAPPC13 GSE1 SLC22A15 CDC42BPA DOLPP1 ACOX3 EIF4G3 TIMM10B CARS2 CHEK2 PLEKHA3 PHC1 CSGALNACT1 ABCC1 HSPH1 MON2 TTYH2 PCK2 DHX38 TPM1 SLC75A1 ZCCHC18 EIF3A TFDP1 SNX4 DNAJC18 DCBLD1 RALGPS1 PDE3A DGKK U2AF1 CLASRP SPHK1 ATR NSFL1C NUP188 ARMC3 SON CABP4 MAP2K3 TSC2 MBNL2 MINK1 PEX5 SRFBP1

Column: pcbi.1003517.s010.xlsx-ST4F_DBS_SI-Unnamed_18
Genes (682): ACAD10 NFE2L3 ARHGEF11 BACH2 SRFBP1 PNRC2 MTBP KLF1 IQSEC2 SYNE2 PHLPP1 TIPIN WDR37 CLOCK OSBPL1A BBOF1 ITGA9 SMG6 YAF2 GCN1 ABCB4 SP100 TTC33 MRPS35 TBC1D32 NBEAL1 ITGA1 TCF4 FGGY ABHD14A-ACY1 MROH8 FANCA EIF2AK3 TNS3 ZBTB41 DEAF1 DYNC2I1 DCHS1 STIL HSF4 C1QA ZNF532 ACD ATP9B RNF31 IDS MIPEP ESYT1 HIBCH ZCCHC7 EXOSC7 STK11IP PRXL2C TRIP11 UBR1 KIAA0753 HIP1R SIGLEC8 DNAAF9 ZNF366 CEP128 FMO4 GPR137 PTGS1 TCP1 SFXN1 XPOT SOX13 ACOX3 RALGAPA2 TTYH2 SCRIB RNPS1 SPHK2 IL4I1 CTSF FOXP4 SNX4 BBS7 CEP152 ADAMTS10 MSRB3 WDR77 ANO9 PPIP5K2 RBKS MEF2C NUP160 BTBD9 NCOA7 HGD EXTL3 DNAH1 MRE11 UAP1L1 MCM4 JAG1 ZNF699 PARK7 TMF1 NFIC WHAMM TLR3 FCMR RBBP9 PRPF40B ACCS PLS1 SIAE NOP58 COMMD7 TRPV1 CCDC141 TPX2 DCTPP1 DYNC2I2 SNED1 BMERB1 RNF111 FOXK1 RFNG PARP1 TMEM18 AGAP1 ADAM23 CLK2 SH3TC2 ATRIP AFG3L2 CEP135 NFS1 COL5A3 ELMO3 AUTS2 PLCH1 SEPSECS LDHD DYNC2LI1 LRRIQ3 C1orf159 PLK1 DOT1L CTNNAL1 STAG1 NCAPD3 AOC2 PRMT7 USP24 PDAP1 KDM1A HAL TMEM216 RGS9 MAPDA KAZN RBM44 ZFHX3 EPHA2 DGKH DHX37 FYCO1 TMCO1 CHD7 ANKRD26 CEP131 P2RY2 USP47 NEURL4 CHD8 PROSER3 SYCP2 CLUH L3MBTL3 DDX11 MUS81 CWC22 NEO1 EIF4ENIF1 FLT4 UBE2G2 HDAC10 CTU2 TMEM62 TSHZ3 TRPM4 PLEKHA3 NCAPH TMOD2 OFD1 MBNL2 PIDD1 SPATS2L NCAPH2 LTBP2 ABCC6 AKAP9 MAP3K10 CENPN FARP2 GON4L CCSER2 NUDT14 EIF5 CAMSAP2 BRCA2 WDR25 FNIP1 ZSCAN18 SPINDOC KCNQ5 ITSN1 CD99L2 ATP2C2 WDR97 HLA-DQB2 SCLT1 KMT2E MINDY3 CETP PKHD1L1 RBM19 LMBR1 VWA8 MCUR1 GTF2H1 PTPRA MEI1 GPN1 MELK ITGB4 ARNT SEC14L5 CARNMT1 CALCRL TLN2 UTP20 DCBLD1 DZIP3 OLA1 COL19A1 NCKIPSD NRP1 CCDC50 TMTC1 TKTL1 TFR2 ARAP3 RPL31 SNX24 GPR155 GLIS2 DDX1 SIPA1L3 MIS18A NUBPL PRDM15 KMT2C PPP1R21 SIK2 TTBK2 MORN1 BBS9 IFT88 ZNF362 CLIP2 PIP5K1A PI4K2B EEA1 ENTR1 TBC1D19 AKAP6 SLC30A9 RASGRP3 PKP4 NOPCHAP1 TJP2 ABCC1 FHDC1 FHOD1 USP53 ZNF684 PARD6A SLC25A42 RCAN3 ATR ZNF222 ZNF563 ADAM22 EPHB6 POLR3B SLC38A10 SLC4A4 AHI1 TIMM21 MTHFSD BCR UBXN2A RBBP8 TMEM254 SUPT6H SPNS2 CAPS ACYP1 PYROXD2 INTS1 POLR3A ZNG1A HEATR1 SANBR DRAM1 CACNA1E TRAPPC13 TRPT1 OSBPL7 ARHGEF19 MERTK AXIN2 SKIC2 SCARB1 RAMAC MAP4K5 SLC2A13 CPAP IPO4 LARP1B IFT38 AFF2 STRIP2 AASDH CCDC171 DCP2 RFX7 ATP8B4 TSPAN6 TTC28 SIRT2 PLEKHA1 CD7 CAPN1 ZNF397 DNAAF11 CARM1 AGER MAP2K5 USP13 ARHGAP42 LRRCC1 DRAXIN TSPAN13 GRAMD1B IRF6 ENO3 LANCL2 CA8 RIPOR1 PCNP WDFY4 FERRY3 TSNARE1 RPL27A TNIK NONO CLCN6 LAMP3 CNKSR2 RNF17 TCEA3 AACS EVC NRROS PC WASHC2C IL16 KALRN DGKE TAF6 POP7 POLN TCERG1 TRPM2 PPP2R5B TBCK ARG1 RPAP1 DNMBP NPHP3 POLE ENPP2 IPO9 DTNB SLC10A7 MTMR2 AP2A2 WARS2 WDR7 DPY19L4 SFXN4 OAS3 ZNF491 IGSF9B ADAMTS1 ARHGAP11A MYO7B FMNL2 STAMBP PSD3 ERMN EGFL7 FANCC TAF4 MED4 PHF6 WEE1 NLRC3 EML5 TSGA10 AGO2 MTA1 HSPH1 IPPK DOCK7 LRRK1 ZCCHC18 NXF1 CYB5R1 CEP250 BORA POLD1 ZNF175 METTL2B SLC13A3 IARS2 PPP2R1B SMG1 INTS11 LIG3 HDGFL2 PHF7 PUS10 ZFYVE26 SHCBP1 SIPA1L2 LMAN2L OGFOD1 PALS2 SH2D4B HDAC6 FOCAD DNMT1 VCAM1 DMXL1 DEPDC1B CRHBP SIGLEC1 TMEM70 ZNF354C ABCD1 CAPN7 BUD13 ADAM12 DNAJC13 INTS3 ZNF143 HSPA9 PRICKLE3 DMXL2 VKORC1L1 NID1 CEBPZ ATF2 ZNF589 TNFSF10 MIA2 AP1AR BNIPL MCTP1 TTC1 ZSWIM5 MYOM1 MINK1 NPHP4 FAM120C TIMELESS GATA1 PDE8A SLC75A1 REPIN1 CLASRP SGK3 FUT8 VPS13C RRBP1 MAD2L2 SIL1 GTF3C3 CLASP1 ERCC2 IL7 EBF1 PITRM1 PRDM5 IQGAP1 NSMAF ATP13A2 NOAZFP SLC22A15 NOM1 RPTOR BRPF1 HECW2 DBF4 SELENOI RBL1 RPLP0 CPM C2CD3 ZNF543 CLEC4C PM20D2 ANKDD1A DHX40 ARPC4 RRP9 MRPL2 B3GALNT2 SLC35H1 SLC25A24 ERAP1 SCCPDH AKT1 CCDC15 ZNF121 WASF3 KNTC1 ANKRD52 NRP2 BLNK CENATAC DLGAP5 LGR6 DERL3 ASNS ITGA6 LLPH CAB39L NUGGC SLC39A13 TNRC6C AAAS RRM1 USE1 SLC4A8 AP3D1 SYNGAP1 ADAM28 PHACTR2 ANKRD6 NIPAL3 CDC42BPA PRUNE2 RHBDD1 DHCR24 GCOM1 VIL1 PFAS PLEKHG1 PKD2 PCK2 MTOR CHKA TPCN1 SND1 HNRNPA1L2 FSD1L SEZ6L EML3 UNC119B RANBP9 RNF217 TRIM10 GPSM2 STAT4 RFC5 TRIM9 MAP3K6 AFAP1 RTTN FAM117A SLC25A16 TSPOAP1 ZNF17 MRPL37 TNS1 NEB SRP72 DNAJC18 BTLA SMAP1 OBSCN LRP6 MAP7 PER1 ABCB1 OPLAH ELP5 NAA16 CCDC13 ATG14 BLTP3B NAPEPLD RCC2 ZNF680 ICAM1 TMEM38A SLC17A9 PDE3A ITPR3 ADAP1 EHMT2 RPL21 CC2D1A SLC12A2 FBF1 RPS20 KHDRBS2 RGS12 LAPTM4B ZBTB44 UBTD2 MCM8 DUS3L ENTPD5 CD226 PHF2 NOC2L L3MBTL2 MYBBP1A DNAAF10 GOLIM4 NUP37 LRBA MIS18BP1 PLD2 ZMYND10 CDCA7L COL4A4 HHAT ZNF804A LAMC1 CXCR2 ITGB5 PRPF3 SLC33A2 VEGFB PNKP TMEM14A MCTS1 FAM91A1 CLSPN CCDC180 KHSRP SPATA7 SUPT3H METTL25 SLC26A8 DAPK3 DYRK1B DCPS PDE1B SDHA ANXA4 LMLN VWA5A PHC1 AP1S2 TNFRSF9 IRAK2 SFXN5 SLC18A2 DTWD2 SLC11A2 CHURC1-FNTB

Column: pcbi.1003517.s010.xlsx-ST4F_DBS_SI-Unnamed_19
Genes (226): PPIG COPS7A UBE2D3 TSEN2 GPS1 ANXA7 NSFL1C PPP1R7 NFE2 YBEY TBC1D16 DOCK9 RNPS1 EFCAB11 GNL3 ATAD5 MTCL2 GSTZ1 ARMC10 B4GALT4 PHACTR4 ARHGAP32 QRICH2 ARHGAP24 TYW1 KIF11 CCHCR1 SAMD4B SASH1 CFAP44 DOLPP1 ZFP28 HECTD4 BIN1 CLMN TMEM87A CTBP2 SAMD3 ROMO1 PTPRO CEP89 NAB1 SLC26A11 MAP4 KIAA0319 TOMM34 RPSA SLC25A13 PTPRF CUBN ATP6AP1 ZNF107 SUPT20H LMNB2 PTPRS THADA QPCTL FAR2 PDE4DIP PATJ ATP13A3 CD47 EXTL2 MAP7D3 MON2 SLC37A2 TLE3 NEK1 TUT7 SATB2 USP19 STK36 AASS PXN GLIS3 GANC NRCAM KLHL2 MLLT10 INPP5F COL4A3 CFAP119 TBC1D5 SEPTIN9 ATXN2L MEIS1 MINDY1 MCCC2 CPSF6 PDE4B AHCYL2 EMSY TFDP1 BANK1 ACSL5 ZNF460 CARS2 SMPD4 PISD CARMIL1 APBB3 TEC TLK2 NSL1 DUS1L CYB561 NUP188 FYTTD1 HMOX2 WDR33 PLCB1 EPB41L4A ADCY6 RNF212 KCTD10 RORA NCK2 CTNNA1 CDK11A CAD RBMX KIF16B GALNT2 SPNS3 LIMS1 CSGALNACT1 COL6A2 ATAD2 GRHL1 HPCAL1 CABP4 WWP2 CSPP1 PAXIP1 TNRC6B TCTN1 PES1 COQ10A ITGAV NACA PEX5 PAPSS2 CLCN3 CHCHD10 ZC3H7B USP9Y BBC3 MAP2K3 SFMBT1 BBS4 UBE4B SLC9B2 ZNF263 CAMSAP1 GSE1 MKLN1 BRCA1 KRABD3 SLC25A26 TSEN54 EGF ZNF35 CEP290 EEIG1 MAPK11 RALGAPB FOXP1 PAIP2 SCN3A CTDNEP1 DYM GADD45G MEST C5 DPY19L3 ZNF585A NRG1 CLHC1 DPP8 NME8 DNAJA3 PARP10 TOE1 FHL1 RBM22 LITAF CDK5 PLEKHG2 DENND5B NBEA EYA3 UBE2V1 C1R CAST WIPI2 PIK3C2A TIMM10B CHRNA10 DHRS9 FGR SPHK1 RUSF1 ZNF568 ATN1 MYL4 PARD3 PAN2 ZNF112 SEC14L1 PCYT1B PLXNA1 EPG5 HECTD1 DST KRTCAP3 RALGPS1 UACA VWF IMPG2 GEMIN2 MKI67 NFYC SLC6A8 DGKA CCDC138 DHX38

Column: pcbi.1003517.s010.xlsx-ST4F_DBS_SI-Unnamed_21
Genes (35): CHEK2 MDN1 EIF4G3 ORC1 ANK1 DCTN1 KRIT1 ZC3H18 USP10 CMTM3 BCL2L12 CFAP70 TANGO2 RELA ZNF250 VARS1 CD40 OCIAD1 LLGL2 GNAS U2AF1 SIRT5 AP4S1 PAK4 DCLRE1C HIKESHI NEDD9 TRIT1 SLC39A8 MCRS1 MBD2 CCDC81 PASK ABCA13 ANKRD16

Column: pcbi.1003517.s010.xlsx-ST4G_DBS_linear_regression-Table_S4G; pcbi.1003517.s010.xlsx-ST4H_DBS_linear_reg_genes-Table_S4H; pcbi.1003517.s010.xlsx-ST4H_DBS_linear_reg_genes-Unnamed_3
Genes (71): RALBP1 TTC39C NMD3 BACH1 ARHGEF12 ATF7IP CCT3 ABCF1 CD4 ITGAM FCER1G PSMC6 ELOVL5 FPR2 DGUOK TSC2 UBQLN1 ATM IKZF2 ANXA4 PLXNC1 CTBP1 NACA PICALM PTPRA CCDC7 GPAT4 CARS2 MICAL2 SMCHD1 FGD4 CPD PIGB CDK11A SH3KBP1 NAMPT ZZEF1 FKBP8 ARPC4-TTLL3 SERPINA1 ANKIB1 LARP4 PCNP YPEL5 ITGAL NUCLEOLIN AMD1 MON2 UPP1 FRYL YTHDF2 ANKRD12 ZBTB11 CEP290 ZFAND1 UBR3 CD37 NLRP1 MSRB1 CAST PIK3C3 STAU2 MED23 COX16 YWHAZ TMEM71 CD74 SUCO STAT1 TLR2 AREL1

Column: pcbi.1003517.s010.xlsx-ST4G_DBS_linear_regression-Unnamed_3; pcbi.1003517.s010.xlsx-ST4H_DBS_linear_reg_genes-Unnamed_2
Genes (72): STAU2 PTPRA ATM NAMPT TLR2 PLXNC1 CARS2 FRYL ATF7IP AREL1 PSMC6 CCT3 YPEL5 FCER1G ELOVL5 SH3KBP1 ABCF1 RALBP1 ANKIB1 UBQLN1 ZZEF1 FKBP8 PIGB TMEM71 UPP1 YTHDF2 CPD ARHGEF12 STAT1 BACH1 LARP4 ZFAND1 PICALM YWHAZ ARPC4-TTLL3 CD37 COX16 PCNP PIK3C3 ZBTB11 NACA CCDC7 MSRB1 TSC2 AMD1 MED23 GTF2I DGUOK CTBP1 ITGAM FPR2 CD4 FGD4 GPAT4 NLRP1 MICAL2 MON2 CDK11A UBR3 SMCHD1 CAST SERPINA1 IKZF2 NUCLEOLIN CEP290 NMD3 ITGAL ANKRD12 ANXA4 TTC39C SUCO CD74

Column: pcbi.1003517.s010.xlsx-ST4I_DBS_ASPIRE-Table_S4I
Genes (69): ILF3 RALBP1 PSME3IP1 WIPI2 SYNCRIP ITGA4 YPEL5 ARHGEF12 COG3 ANXA4 ATG13 QTMAN PIGB ARID4A NMD3 STAU2 NLRP1 PTEN SMCHD1 FBXO38 KTN1 CEP290 HAT1 SNX27 EWSR1 ZBTB11 USP8 POLR2A TSC2 STAM AKAP9 DYNC1H1 FAM13B ATF2 MORC3 CPD CD4 ZZEF1 PNPLA6 MSL1 PSAP BIRC6 PIK3CA AKT3 SUPT6H SCFD1 TMEM71 MED23 NACA FRYL NCOA2 CDKAL1 VCAN BLTP1 SRP9 MICAL2 ITGAL AP2B1 DHX8 PTPN22 NUCLEOLIN UBR3 APBB1IP TLK2 RPGR REPS2 TECPR2 LARP4 CEP63

Column: pcbi.1003517.s010.xlsx-ST4I_DBS_ASPIRE-Unnamed_2
Genes (71): ATG13 ILF3 PIGB QTMAN BLTP1 COG3 SNX27 TECPR2 MORC3 TSC2 NCOA2 RPGR PTEN YPEL5 GTF2I EWSR1 TMEM71 STAU2 MSL1 FBXO38 REPS2 SCFD1 NMD3 AKT3 NUCLEOLIN WIPI2 ITGAL VCAN TLK2 HAT1 ZBTB11 CEP290 CD4 RALBP1 CDKAL1 KTN1 CPD ARHGEF12 BIRC6 UBR3 CEP63 ARID4A ZZEF1 PSAP AKAP9 SYNCRIP LARP4 NLRP1 SLC35G6 APBB1IP SUPT6H STAM NACA DYNC1H1 CCDC7 AP2B1 PNPLA6 PIK3CA ATF2 DHX8 MICAL2 PSME3IP1 FRYL SMCHD1 ITGA4 FAM13B USP8 ANXA4 SRP9 PTPN22 MED23

Column: pcbi.1003517.s010.xlsx-ST4E_PD_ASPIRE-Table_S4E
Genes (111): TECPR2 AKAP9 PSME3IP1 MS4A7 PTPN12 LPGAT1 OGFRL1 CR1L STIM2 TGFBI ARID4A RMC1 RAB6A LYST AREL1 UBE2K SNX27 SERPINA1 RPS6KC1 SEMA4A FRYL XPO6 BTN3A3 USP47 ACSL1 ARAP3 RESF1 SLMAP ERBIN CEP350 PICALM SLC66A3 DNAJC13 IGF2R BPTF MCTP1 TSC2 SNAPIN PDCD6IP SETD2 SS18 MCTP2 PRKCD TBL1X NAMPT NLRC5 CYRIB FLI1 LUC7L2 IFNAR1 FGD4 WSB1 ILF3 FAM13B ZZEF1 TM2D3 POLR2A FXR1 TBCEL UBQLN1 ATXN2 ATF7IP NLRP1 UBR5 UBXN7 TLK2 NCR1 IQGAP1 STAU2 ORC5 DENND1A UTRN CAST CD163 KIF1B SNCA IQGAP2 UBR3 RNASEH2B KMT2E CD4 ZFAND2B SCAF8 YME1L1 HDDC2 PTPRC ZNF468 FGD3 KPNA5 DIS3 KMT2A QTMAN STAG2 FBXO9 RPAP2 MX2 BAG6 UIMC1 BRWD1 SMG1 MON2 RNF213 DOK3 GLS KDM1B CNOT1 ADD3 DOCK2 RAB9A PRRC2C TNPO1

Column: pcbi.1003517.s010.xlsx-ST4E_PD_ASPIRE-Unnamed_2
Genes (112): MCTP2 DNAJC13 IQGAP1 UTRN UBQLN1 FGD4 PRKCD XPO6 SLC35G6 ATXN2 SNX27 CAST TM2D3 TSC2 KIF1B UBE2K FBXO9 RMC1 NLRC5 ORC5 OGFRL1 RNASEH2B TNPO1 UBR3 MON2 YME1L1 IGF2R PRRC2C RPAP2 AKAP9 MCTP1 BAG6 STAG2 SEMA4A BPTF GLS SNAPIN MX2 ZNF468 MS4A7 NCR1 RESF1 KMT2E FXR1 LYST USP47 SCAF8 FRYL CR1L SERPINA1 CEP350 ZZEF1 SMG1 RPS6KC1 UBXN7 FAM13B RAB6A KPNA5 NLRP1 TLK2 QTMAN FLI1 IQGAP2 FGD3 TECPR2 SETD2 HDDC2 KMT2A ARAP3 UBR5 PICALM TBCEL UIMC1 SNCA DOK3 TBL1X CYRIB IFNAR1 STAU2 SLC66A3 STIM2 CD163 PTPRC SLMAP RAB9A RNF213 ILF3 DOCK2 CD4 DIS3 DENND1A PDCD6IP PSME3IP1 NAMPT TGFBI ARID4A BRWD1 ACSL1 PTPN12 BTN3A3 ADD3 SS18 KDM1B LPGAT1 MGAM WSB1 AREL1 ZFAND2B CNOT1 ERBIN ATF7IP LUC7L2

Column: pcbi.1003517.s010.xlsx-ST4J_Stim_OFF_SI-Table_S4J; pcbi.1003517.s010.xlsx-ST4J_Stim_OFF_SI-Unnamed_22; pcbi.1003517.s010.xlsx-ST4K_Stim_OFF_SI_genes-Table_S4K; pcbi.1003517.s010.xlsx-ST4K_Stim_OFF_SI_genes-Unnamed_3; pcbi.1003517.s010.xlsx-ST4K_Stim_OFF_SI_genes-Unnamed_17
Genes (743): DCAF4 SEPTIN10 SLC35D1 ADAM22 PLD1 PTCH1 MYO18A CLEC16A TRERF1 LIMD1 DYSF DDX41 ITPR3 DOCK4 CDH23 DAAM1 FOXP1 ATAD3B NIPA1 RIF1 MYH3 CLIP1 PPOX PHACTR2 PTPN23 HEMK2 EIF3I FCRL1 DNAJC6 CHIT1 ZNF585A BNC2 RAMAC SERPINE1 CAMTA2 HECW2 ABL2 MDGA1 LRRC39 ZNF215 MEGF8 TTLL7 SHPRH NOXRED1 NEMP1 AKR1E2 UAP1 HDAC11 FARSA NUAK1 POLR3B ENG NBPF1 HELB TRPM6 R3HDM2 OPLAH ARMC2 PDE4B DNAJC21 TARBP2 CCDC175 CNKSR2 CDCA7 RNF121 NINJ2 MED23 IPO9 CCDC62 TIAM2 CPSF1 CLEC11A TRIM3 DHX29 C2orf42 SH3GLB2 ZFP28 FRMD8 YJU2 TMOD1 FUT5 EOGT BANF1 EXD2 BTN2A1 PLXDC1 CCDC126 TKTL1 TCTN3 ZBTB40 NDC1 ZFYVE27 ZMYM4 ITGA2 DENR ZNF792 RBM44 WWOX EYS VDAC2 HIPK2 FMN1 EEF2K SLC43A1 TRIM14 FBN2 HKDC1 FASTKD1 ARID3B USP30 KCTD1 PDCD11 CLOCK UTP20 CENPU NF1 ITPRIPL1 SLC35H1 HTT MAP2K5 PRDM11 PER2 SF3B3 CRYBG3 SGPP2 FGFR2 TTC16 ZNF682 CLUH GNAO1 CAPN7 PLCB3 NME8 UBE2L6 OPHN1 TOP3B KLHL14 RREB1 WDR91 VARS1 ZNF626 STARD8 PSD3 PLCD1 CTPS2 TOM1L1 SLC11A2 SLC25A15 H2AZ1 FAM114A1 COLGALT2 MATCAP1 BEND7 PRDM15 TRIM39 ATE1 TRIM36 BRMS1L RHOBTB2 CFAP92 PI4KA SMC2 MIOS PTPN7 CPM GFM2 ZNF561 MTHFD1 PIGP DNAJC17 FAM151B DNMBP CNTROB RO60 MEST EXOSC1 APC PTPRS LRRCC1 EPB41L4A KIF9 METTL2B FGGY DHRS12 KLF3 MCF2L2 COA6 PDE4DIP TAPT1 PPME1 STIL PRDM2 ELOB DCBLD1 PAXIP1 BLZF1 HTATSF1 IL23R MYO1D CTNND1 MZB1 CIAO3 MED12L MYO5A PHAF1 TOMM34 PREPL CEP104 FNBP1L NCALD HOXA9 TSPOAP1 KIF13B SNED1 AMOTL1 MYO9A UGGT2 MEF2D RBM10 IFT27 TRPM7 TTLL4 PITPNM2 ZKSCAN5 TEC TTK DGKQ INTS2 QTMAN CYFIP2 EGF CHST10 LEPR SURF2 KIF5C WDR3 ATP11C ZFYVE9 KIFC2 NT5E RUSC2 TPM2 RWDD1 IGSF9B HGF CPED1 RPH3A MGLL MLF1 FARP2 PAPSS2 JAG1 GLS HELQ PTDSS2 GTSF1 GGA3 CASTOR1 LRRC1 WDR49 BLNK CMTM8 AGBL2 DNAJC14 WDR19 UBR4 KL TLE2 SLC37A4 ZFP14 CDK7 ABCA13 TNS1 PRRC1 ZFPM1 PPP1R12C PRPF3 MTOR LYPLA1 SGSM1 TRRAP SPOP PIDD1 DST APOBEC3F CDHR2 SENP3 MAP3K4 EHMT2 KIAA0232 HERC2 LGALS3BP LRMDA SIN3B TTLL12 PYROXD2 UCHL5 CENATAC DYNC2LI1 MMP14 PIEZO1 ZCCHC14 FARSB STARD5 PKHD1L1 GPATCH1 GSTCD NEDD4 OSBPL1A C5 PTPRF CEP164 MYO5C CARD9 MERTK THOC1 SLC25A26 PPT2 AHI1 PDIK1L TBC1D12 ACOT2 EFCAB5 PGM5 SAP130 TCEA3 PIGA SLC25A24 PPP1R14B NCOR2 PLAGL1 FAHD2A INO80 SUPT3H DPY19L4 CAB39L CFAP58 CSPP1 ZFP69 ZNF225 NBEAL1 FEZ1 SLTM MUS81 RPGR PRPF40B DENND5B PABIR3 CAPN3 MYO6 ZNF276 CDKAL1 RNF8 SYTL3 DPF3 GSE1 CERCAM TTN FOCAD CATSPERG PPWD1 STK36 RERE PROCA1 CROCC PLS1 CDK20 KRABD3 CFAP70 ENPP2 PKP2 SPNS2 CHKA CKLF-CMTM1 RASSF4 DYNC2H1 MRPL37 DOCK7 TAF4B KCNC3 PHC2 EPHX2 LCMT1 AZIN2 RNFT1 PUS10 MPHOSPH6 CD72 FUZ USP40 PXDNL CKB DNAJC10 SNRPD3 SLC17A9 NOP14 JMJD8 PHYKPL SETD1A GTF2H4 MYO1E FNDC3B ASTN2 DLG5 LPIN1 ABCB4 PLB1 PHKA2 SP140 IFT74 SUN1 DARS2 NEO1 U2SURP GGCT RAD18 LDLR CD22 C12orf43 ECI2 SRCAP ARHGEF18 PLK2 SLC41A1 CCHCR1 SH3D19 TMEM237 CHURC1-FNTB TBC1D31 ORM1 NUP188 DIAPH2 TRIM2 ALPK3 PPA1 TLK2 TRMT2B ADAT2 C1R CLCN6 TPCN1 KLC4 ASAP2 MAPKBP1 POLRMT ADCK1 BCAS2 KIF18A ITM2C MCRS1 ABTB2 RRBP1 SIPA1L3 USP24 SCARF1 MDN1 RAB36 ZNF384 TRPM2 ACVR2A KIF13A TENM1 CEP131 RCE1 MAD2L1 USP21 DNAJC27 ATP13A2 PRSS21 RPS6KA2 MAP3K21 CARF AFF2 FBXW7 JAML SFXN4 ZMYND15 RUVBL2 NECTIN1 SETD1B PTCD1 USP32 NUDCD1 EXOC6 PANK1 TYW1 PAK2 NDUFA13 PCBP4 CNTNAP1 POLD2 PTK2 PRIM2 CAMKK1 SNX15 HECTD2 MMP8 UBXN8 GANC SEMA6C ATXN2L XPO5 CUEDC1 EPS8 PPAT LARS1 AFTPH GRAMD1B ACACB IFT172 ITGB3BP TRPM4 AUTS2 CACNA1I IFT54 BMERB1 SLC18A2 PCBD2 NFX1 SLC30A9 PLXNA4 TMBIM1 ANKRD16 PTGES3L-AARSD1 USP13 POMGNT1 TG RFC5 FKBPL RGS12 RRP8 DIS3L AK9 MAP4K1 RAB23 FCRL2 FGFR1 SIGLEC6 ZNF280C IFT81 ZNF280D UGT8 TPRG1 ALS2CL SLC35A2 ZNF677 CACNB4 VLDLR MYL5 RNPS1 ADGRL1 NSUN7 MCM2 DRC9 FPGS MAP4K5 TLE5 PMPCA RPUSD3 CCDC13 RCBTB1 CLIP2 AIFM3 CARMIL2 FHL2 CIMAP2 BDH2 ITPR1 PATJ ADAM9 CHN1 CLSPN TMEM120B EPN2 MAP7D3 ATN1 NPHP3 CDK8 CCDC14 POLM CD7 GADD45G NEB ITGB8 STRIP2 TLK1 GMDS SF3A1 TGM1 UTY CHD6 AVIL CHAC2 MTIF3 SCN3A PWP2 CEP41 GGA1 STXBP1 PPFIBP1 PPRC1 NEURL1 ORC1 CCDC15 MAP9 INTS11 AASDH CDC42EP1 CTU2 SIRT3 MYO7B MIER2 ABCC1 KIF21A AGAP6 NOC4L SLC8B1 ENOSF1 MFN2 PLCH1 VAV2 LYRM4 SCAI ANXA7 CEACAM21 BIRC6 HIVEP3 CHAF1A SLC4A4 HACE1 CBS ADGRA3 EPHX1 NIPBL EEF1D TGFB1I1 SPATA7 OXNAD1 PLD3 KRI1 STAG3 REM2 RTTN SPIRE1 TMEM107 CA8 FBF1 RASGEF1A POP7 TBCD BCR TGIF2 NLRC5 PPFIBP2 NRP2 LMLN VEPH1 RASGEF1B TAMM41 FUT8 TPCN2 SGO1 ZMYND10 RNH1 RIOK2 ANO9 ZDHHC13 TRAF7 SPTAN1 ZWILCH TMEM168 MAP2K6 CDK5RAP2 ABCC3 INSR PIGN TRIM69 KCNC4 MIER1 BRF1 KDM1A SNAPC4 AIFM1 ST7L ZRANB3 ATAD2B CDC42BPA RAD52 ACTR3B TUBGCP4 CLDN7 SZT2 MYOM1 THOP1 PLEKHG4 LRP8 PRXL2C SLC35D2 TMEM245 NAB2 ZNF341 TLE1 TTC39B GOLGA2 ABI3 BRICD5 ZNF48 IFT122 TUFT1 CETN3 POLA1 NCAPD3 NRBP1 ATRN NCBP1 ELAC2 FHAD1 SMIM1 SDAD1 ABHD2 MED14 MYO1C FLCN CAND2 SLC15A2 PARG FAM194C LAMC1 MTRF1L LYSMD1 TSGA10 C1QTNF3 LIPE ITGAV CES1 TMCO4 IDUA GNL1 ECPAS RCC2 ALG13 ADAM28 RB1

Column: pcbi.1003517.s010.xlsx-ST4J_Stim_OFF_SI-Unnamed_2; pcbi.1003517.s010.xlsx-ST4K_Stim_OFF_SI_genes-Unnamed_2
Genes (742): NIPBL PRDM2 MDN1 CFAP70 INTS11 TLK1 BRICD5 PLD3 DPF3 CARF NCAPD3 LRRC39 AKR1E2 CUEDC1 CEP164 BDH2 IDUA RASSF4 HGF FARSA C1R MAP2K5 KCTD1 UAP1 CCHCR1 PITPNM2 DNMBP SLC15A2 GTSF1 NEURL1 CAMTA2 FOXP1 CNTROB RNF121 MTOR PXDNL ENG R3HDM2 DYNC2H1 TRPM4 PLEKHG4 POLD2 MED23 BTN2A1 ATAD3B PCBP4 ITGB3BP LYSMD1 HERC2 PRRC1 KIAA0232 MMP14 NOP14 KIFC2 THOP1 RNPS1 MYO15B DIS3L RAD52 RNF8 FKBPL KCNC3 PPP1R12C PTPRS AVIL BNC2 ZKSCAN5 LCMT1 PHAF1 CDK8 TMEM245 LRMDA ADAT2 RFC5 DGKQ SPIRE1 CYFIP2 TOM1L1 SLC8B1 TCTN3 RGS12 CLEC16A FNTB TGM1 CATSPERG ZNF585A NOC4L CTNND1 SF3A1 PAXIP1 PPFIBP1 CLCN6 ITPRIPL1 APC RBM10 FPGS RAB23 STRIP2 SLC41A1 TRERF1 EPS8 GGA3 USP13 HTATSF1 ITM2C DYSF PLXDC1 IFT74 RNFT1 NME8 RCC2 APOBEC3F OXNAD1 ZNF682 CD7 TNS1 INO80 ORM1 TMEM107 CCDC13 TPRG1 PATJ NF1 NRBP1 CLSPN VEPH1 ALPK3 MEGF8 FGFR2 H2AZ1 DOCK4 GSTCD TARBP2 CTPS2 WDR91 TMCO4 CERCAM TRAF7 AGBL2 SNED1 ARHGEF18 RNH1 RTTN KRABD3 CENPU LEPR FAHD2A CCDC126 ADCK1 PIDD1 BMERB1 INTS2 TRIM3 ANO9 NECTIN1 CPM ECPAS PPRC1 ITPR1 CACNB4 RCBTB1 VDAC2 FCRL2 PRXL2C ZCCHC14 HDAC11 EPB41L4A INSR EEF1D EGF CDH23 NT5E ZFYVE9 POLR3B MAP2K6 EXOC6 XPO5 PRSS21 LIPE SNAPC4 TMBIM1 ACTR3B LYRM4 CEACAM21 CDC42BPA DPY19L4 IFT27 NEDD4 PLD1 MYO1D PTPN23 PAK2 HIPK2 CHD6 TRPM2 TEC RERE MRPL37 JMJD8 MAP4K1 ZFYVE27 DCBLD1 CHAF1A HOXA9 MYO7B ANKRD16 MFN2 DIAPH2 TPCN2 DGKK FNDC3B CNTNAP1 BRMS1L ALS2CL ZFP69 TTN LRRC1 KIF5C AGAP6 ZMYM4 SLC37A4 HTT DYNC2LI1 TTLL7 MAD2L1 MYO9A NAB2 YJU2 ZRANB3 MEF2D ATN1 PLCD1 SIN3B ABCC1 KIF21A ZMYND10 ZNF626 ADAM22 PMPCA PDE4B MIER2 SCARF1 CACNA1I ABI3 C1QTNF3 SIGLEC6 FAM194C CDK7 POMGNT1 RAB36 PKP2 NLRC5 PLS1 MDGA1 CAMKK1 DCAF4 MIER1 STARD5 PYROXD2 CARMIL2 MAP4K5 C12orf43 DNAJC10 QTMAN PKHD1L1 MYO1C EYS UBXN8 ARID3B CHN2 TYW1 WDR19 STARD8 SLC35D1 KLHL14 USP30 GNAO1 TGIF2 PSD3 ST7L NBEAL1 SEMA6C PWP2 BANF1 ABTB2 RIF1 NEMP1 PRDM15 UBE2L6 THOC1 FGFR1 PPFIBP2 RIOK2 HECW2 JAG1 DHX29 ECI2 ZNF792 HACE1 NUAK1 TOMM34 MAP9 LGALS3BP PRDM11 CIMAP2 PIEZO1 SRCAP HELB TMEM120B TTLL4 DRC9 HKDC1 TRRAP PTDSS2 PDCD11 PHYKPL GLS DLG5 SIRT3 UGT8 MYO6 ABHD2 SGPP2 ACACB ABCB4 CEP41 CES1 POP7 BRF1 SDAD1 NRP2 RUSC2 RPH3A VLDLR DENR ATAD2B SZT2 ADGRA3 U2SURP MYO5A TTC39B TPM2 TSPOAP1 KIF9 TTC16 RRBP1 GSE1 NUDCD1 ZNF280D RHOBTB2 ATRN ADAM9 ASTN2 CCDC15 CLEC11A GGCT PTPN7 KIF13A USP40 ACVR2A LARS1 SLC25A24 UTP20 TRPM6 HEMK2 RWDD1 C2orf42 DNAJC17 ZFP28 RUVBL2 ANXA7 RPS6KA2 SLC30A9 RB1 TBC1D12 TMEM237 SIPA1L3 JAML MED14 RPGR PREPL SHPRH DOCK7 HIVEP3 SLC43A1 AFF2 SMC2 SPNS2 MLF1 CHST10 MTHFD1 SLC35H1 SLTM NPHP3 TPCN1 ADAM28 PLXNA4 NEO1 ATXN2L RRP8 PTCD1 MATCAP1 PLAGL1 FASTKD1 PIGA CAB39L CHIT1 MERTK SLC35D2 RAD18 TLE5 LAMC1 MAP7D3 WDR49 FBN2 TUBGCP4 PPP1R14B MCM2 CDK20 PIGN CDKAL1 GOLGA2 CDK5RAP2 SETD1A TMEM168 CUX1 STIL PLCB3 CPSF1 POLA1 MYL5 NCALD AARSD1 FCRL1 PRPF3 HECTD2 TRIM14 MAP3K4 LYPLA1 SENP3 SUPT3H AMOTL1 SLC35A2 SERPINE1 BEND7 PRIM2 PPME1 CTU2 LIMD1 ITPR3 MTRF1L CHKA MCRS1 PHACTR2 TRIM2 SLC25A15 KDM1A DNAJC27 KRI1 CNKSR2 CPED1 EPHX1 PROCA1 NINJ2 ELAC2 TRIM69 SNRPD3 GTF2I NSUN7 ATP13A2 ENOSF1 TAMM41 CAPN7 TCEA3 FAM151B CEP104 RASGEF1A IFT54 TG CA8 CENATAC IFT122 GADD45G TGFB1I1 PRPF40B MYO1E TRPM7 MIOS NUP188 CCDC14 SUN1 CASTOR1 ZNF280C SETD1B FNBP1L BLZF1 BLNK SPOP PIGP PTPRF MYO18A PPWD1 CLOCK ITGB8 PI4KA STK36 MAPKBP1 EHMT2 NBPF10 EEF2K ENPP2 SLC4A4 AASDH TIAM2 COA6 TENM1 MPHOSPH6 DARS2 AIFM3 TAPT1 NIPA1 UCHL5 PLCH1 TBCD ZNF561 POLM RO60 SYTL3 COLGALT2 STAG3 ZNF48 MTIF3 OPHN1 KCNC4 SLC11A2 CD72 IPO9 ATE1 GMDS GNL1 PABIR3 USP32 SLC25A26 ITGAV MEST CCDC62 PARG CHN1 FAM114A1 CETN3 CARD9 KIF13B TRIM39 ZNF225 ABCC3 VARS1 ACACA OSBPL1A ZFPM1 PHC2 DNAJC21 FGGY TRMT2B FARP2 MYO5C CRYBG3 ZWILCH LRP8 RPUSD3 GPATCH1 HELQ FUT8 EXD2 MGLL AUTS2 RASGEF1B TKTL1 REM2 PTK2 DHRS12 LRRCC1 MCF2L2 PLB1 DENND5B ALG13 FLCN NDC1 WWOX MYOM1 LPIN1 PPA1 CSPP1 FHL2 ADGRL1 CIAO3 METTL2B TBC1D31 PAPSS2 DNAJC6 CAND2 PCBD2 GFM2 FMN1 SAP130 IFT172 ZFP14 BIRC6 CROCC TSGA10 KLC4 TLK2 CFAP92 ASAP2 PANK1 EPHX2 RCE1 CMTM8 C5 CDCA7 CDC42EP1 GRAMD1B ZNF276 PPAT RAMAC MUS81 CAPN3 MYH3 FEZ1 TAF4B EIF3I AFTPH PGM5 CBS STXBP1 ZDHHC13 FRMD8 PPOX EFCAB5 GGA1 SH3GLB2 TMOD1 FBF1 ZNF677 CKB SEPTIN10 ORC1 ITGA2 TLE2 BCR GANC SPTAN1 IL23R WDR3 ARMC2 KL TTK NOXRED1 GTF2H4 AK9 ZNF215 USP21 CLIP1 BCAS2 CD22 SLC18A2 UBR4 MMP8 PHKA2 ABCA13 DDX41 SGSM1 NDUFA13 PPT2 FUT5 RBM44 CFAP58 PUS10 UGGT2 CCDC175 IGSF9B DNAJC14 AIFM1 UTY ZNF384 ZNF341 SH3D19 SF3B3 SLC17A9 SCN3A CLDN7 NFX1 FARSB PER2 FBXW7 AHI1 TLE1 DST TUFT1 KLF3 EOGT TOP3B ABL2 SFXN4 SNX15 ZBTB40 ZMYND15 CHAC2 PLK2 NCOR2 ATP11C SGO1 FHAD1 SURF2 PTCH1 EXOSC1 VAV2 USP24 NCBP1 SPATA7 SP140 FOCAD TTLL12 RREB1 CDHR2 LDLR TRIM36 PDE4DIP FUZ MED12L SCAI KIF18A CLIP2 IFT81 NEB PDIK1L EPN2 DAAM1 ELOB ACOT2 LMLN POLRMT OPLAH

Column: pcbi.1003517.s010.xlsx-4L_Stim_off_linear_reg-Table_S4L; pcbi.1003517.s010.xlsx-4L_Stim_off_linear_reg-Unnamed_3; pcbi.1003517.s010.xlsx-4M_Stim_off_linear_reg_genes-Table_S4M; pcbi.1003517.s010.xlsx-4M_Stim_off_linear_reg_genes-Unnamed_2; pcbi.1003517.s010.xlsx-4M_Stim_off_linear_reg_genes-Unnamed_3; and 1 more
Genes (36): MBNL1 PLPBP PPP1R12A FGD3 ANXA4 COP1 OGA SMARCA2 CD74 ARRB2 ARID4A ATM PTPRJ RPL21 BIRC6 PNPLA6 ITGAL NLRP1 TAX1BP1 SEC24B ANXA2 DGUOK YWHAZ PCNX1 EP300 RNF213 ZNG1E IRAG2 GLS ELMO2 TBXAS1 KLRD1 ATOSB PCNP MPZL3 MYL6
